Source: Rummagene, which extracts columns of genes from supplementary tables. Genes are given as human symbols even where the study used another organism, and not in the table's order.

Genes (19): MYC NPPB PER3 COX7B RPS2 FCGR3A RPS24 RPL13 IRAK3 RPLP0 MAP2K3 BCL6 TNFSF10 ATP1A1 SOCS3 NPR3 HSPB1 LYN ENO1
Column: fcvm-08-755321.nxml--Unnamed_1; fcvm-08-755321.nxml--Unnamed_3; fcvm-08-755321.nxml--Unnamed_5; Table_2.XLSX-Sheet2-4_common_elements_in_COMMON_43_and_MODULE_1
Caption: betweenness centrality, and collective influence are critical for identifying a network's most significant nodes (**Table 5**)  The scores of the 19 seed genes in the native network were determinedRPS2RPS24RPL13RPLP0MYCLYNSOCS3HSPB1MAP2K3TNFSF10BCL6COX7BENO1IRAK3FCGR3APER3ATP1A1NPPBNPR3

Genes (20): RPL23A RPL21 RPL10 RPL19 RPL15 RPL22L1 RPL18A RPL17 RPL18 RPL12 RPL10L RPL14 RPL22 FAU RPL10A RPL13 RPL11 EIF4G1 RPL13A RPL23
Column: fcvm-08-755321.nxml--Unnamed_8

Genes (20): RPS11 RPS6 RPS3 RPS17 RPS13 RPS18 RPS14 RPS4X RPS27A RPS23 RPS8 RPS9 RPS15 RPS5 RPS3A RPS7 RPS16 UBA52 RPS27 RPS2
Column: fcvm-08-755321.nxml--Unnamed_10

Genes (539): RNF17 MICAL1 COG3 RAB24 N4BP2L2 DMTF1 SSH2 RPL7L1 DUSP2 CHD5 SPP1 METAP2 NABP1 GSAP PIEZO1 DDX5 CLK4 MPP2 R3HDM2 TTC13 CD52 NOP58 RGS16 POLR2K CMTM6 EAF2 SLC17A7 SNRNP70 UBXN4 SPEN ITGB1 IL27 TNFSF10 WASHC1 RBM5 THY1 ERCC4 ABL2 GGNBP2 PHF20L1 SSB SNX10 ZNF106 XAF1 CD177 STMN4 PPFIA1 BCL2A1 LEP KCNJ16 PNN ZNF430 PRRC2C DDX3X XBP1 LTN1 ECHDC2 MYLIP IRGQ RAB11FIP2 PCM1 MORF4L1 ZFP36 IRF6 SOCS3 COX7C SLC44A4 FOXC2 GSDMB EEIG1 GJC1 SLC16A12 IL18R1 YBX1 PTAR1 TNK2 PAM CEACAM3 RPL9 CYP4A11 TUBGCP6 GATA3 PVRIG ATM ACAD11 METTL3 DNAH1 PPWD1 IFI44L COXFA4 ALG13 MAN2C1 ALDH3A2 NIPBL PRND ZMPSTE24 RPS13 S100A13 CD40 OGA EMID1 RAB40AL KIR2DL5A ZNF83 VAMP1 SLC7A6 CCL19 SAMD9L TTC14 CDKAL1 STK36 TREM1 CPT1B PGGHG BAZ2B PCDHGC3 RPS24 ZRANB2 RPL34 GOLGA8B MTIF2 NDUFAF3 NKTR APAF1 NIN JMJD7-PLA2G4B SRSF5 S100A2 REV1 HINT1 LILRB2 PAXBP1 TRIM25 RGL2 D2HGDH H4C8 ABHD3 RAB11FIP3 ANXA4 NNMT PFKFB3 TYK2 VAT1 NOL12 PRAMEF10 PAWR HOMER3 GPA33 HMBOX1 NUDT16 WDR33 MYL12A UIMC1 MLKL LARP7 GDF15 VPS35 MSH3 NXF1 SPOCK2 IFFO1 SLC37A3 TACSTD2 PHF3 CASP5 INAVA TIA1 LAMP1 SPG7 ITGB5 IL18RAP SOX4 MANF FAM156A JAK2 DOCK11 OGT RRBP1 GLP1R TCAF1 PLA2G6 RPS27L PPIG WFDC2 CENATAC TOP2B PTPRF PATL2 PAN2 TFRC PML ATP6V1C1 UPF3B SPON2 RSRP1 ZNF337 LMO4 DBI BCL6 EPHA5 PIGR FNBP4 THOC1 FAM111A ATG16L2 KAT2B COL6A1 PTPRE KTN1 CEP135 CCNT2 HUWE1 GIMAP7 LRTM1 ARGLU1 RPS7 SYNGR2 DEDD NPR3 MACF1 TNFAIP2 BEX1 PHIP RNF146 STX16 BCLAF1 PLIN2 TMEM181 LPAR2 SRRM2 TAX1BP1 LTB STEAP1B MANBA RNASE1 TRIM22 HNRNPD NCR1 PPDPF ZNF621 ERN2 CDK1 DICER1 HTN1 HBEGF SMG1 ZBED5 CCNL1 BTRC ELL STAT2 SHISA5 IL18 SLC17A3 CFAP70 AGAP6 CACTIN LUC7L3 TCL1A STK38 CEBPE EIF3C SLC26A6 MKNK1 CNOT4 HSP90B1 S100A10 HMGB2 C9orf72 TLR5 ADAM23 UPF2 MKI67 RBM25 C11orf21 CREB1 CLDND2 FOLR1 ENO2 NPIPB3 NPEPL1 SIPA1L2 GAL3ST4 PNPT1 RPS17 ZFC3H1 POLR2J2 NPPB RTRAF KRTAP4-1 ZNF646 SNRPG SUGP2 NR4A1 KRTAP5-8 HNRNPH1 RPL31 RPL26L1 NBEAL2 NBPF9 YTHDC1 CLEC2B HYPK ZNF589 CITED4 MARCKS MEGF6 CXCL8 CLEC12A YWHAB SMC3 ALPK1 TMEM106C PLBD1 FGR JPT1 LUC7L TPR MKLN1 UQCRB SLC12A9 DPEP2 FABP3 EZR MKNK2 IFNGR1 GBP6 ANAPC4 JUN ADCY1 SPDYE8 ANKRD12 CEP70 DNAJC28 MAPK6 STXBP3 SAMD9 CLDN3 GDPD3 GPCPD1 NBPF11 ZNF266 SLC20A1 MYCL RELCH SLC2A3 RBBP8 ITGAX AHNAK VSIG10L TRIB1 H2BC21 CD59 ATP2C1 GABPB2 TAF1C PRKN PSMD7 ARMCX3 CELF2 PLCB2 SLTM ABCA1 CASP4 IFI44 SPNS2 ERCC5 SRSF6 CAPN3 C18orf32 PARP9 RBM6 DENND3 TUBA1C VIM KDM5D ZNF700 CTSK MS4A14 INO80D CALR PDCD7 TPM2 MAPK8IP3 TRMT13 AKAP13 ZFP36L2 HES2 TAF15 SGSM2 EMP1 DIDO1 CSAD BTF3 ZC3HAV1 ERO1A TRAM1 TRABD FAM156B EXOC1 BIN1 TMEM9B RESF1 ANXA2 HNRNPA3 BTN3A2 SCAF11 ZNF558 AMT PPM1F RAD23B DPEP3 COL4A2 ATP5MJ CDK5RAP3 ANKRD26 LRRC61 SLC23A2 EPM2AIP1 RPLP2 JAK3 AKAP17A DENND4B TRIM6 HNRNPA2B1 SNX1 PLCH2 NPHP3 ZFPM1 NPIPB5 COL9A2 UVSSA CCR6 FGF2 PRSS36 CNTRL TTC3 GRN NCR2 DEPDC1 MCM3AP SETD2 XYLT1 PURB PLSCR1 STX2 RARA CEACAM1 MT1H LRP12 PRPF3 TMA7 BTAF1 JMJD1C PFDN5 VPS9D1 AGAP3 AMY2A RPL35 ZNF286A MCEMP1 UPF3A CALU GRIN2A DYNC1LI2 TMEM59L ATP2B4 CCDC14 SNX16 RERE AGTPBP1 DDX60L ANXA1 TMEM127 RPS3A GGA2 CCPG1 PIGO BARD1 SLC27A1 CASP1 AIM2 ZNF713 MS4A7 CYP3A43 LPP AMFR JUND LRCH4 FAM20B MBD6 ABCA7 CA7 TMX1 CCDC93 TUG1 POFUT2 EGR1 SYNE2 DPYSL2 TNFRSF10B HNRNPDL PCLAF PCNX1 COX7B ZFP36L1 KRTAP1-3 BAZ1A IRAK3 KLF16 CREBZF NFE2L1 YWHAQ HSP90AA1 ACCS MCAT STAB2 MCOLN2 KALRN MMP7 COX6C TAGLN SERPINB9 PTMA BUB1B PNISR SF3B1 CRYAB ARG1 TLE6 CEP192 DMXL2 CD79A ZDHHC17 RB1CC1 CLK1 CDK6 PEG10 TCIRG1
Column: Table_2.XLSX-CVD_CKD_ALL_UD-CKD_up_all
Caption: All genes rank order via Integrated Value of Influence (IVI) values  Click here for additional data file

Genes (598): UPB1 MAP7D1 DHRS9 CXXC5 SELENOK TESC MYC PDZK1IP1 CLC THNSL2 BOLA2 PKNOX1 ACP1 FUT6 PIK3R2 CFD GYPE VCF1 TPM2 DCN UBE2L6 FCRL2 SENP7 VTI1B PPP1R7 CMA1 GTF2A1 HLA-C RBM38 GMPPB OPA3 KCNJ2 SMPD2 ATP1A1 GOLGA8S UBB CARD14 MED25 SOX12 PPID PSAP ADIRF GSTT1 ALDOB FKBP8 ADIPOR1 AHCY ACADVL UBL7 HMGA1 MSRB2 DHRS4 CLIC5 TP53BP2 PMEPA1 TRMO MPHOSPH9 HBA2 UBOX5 BLVRB OGDHL CLEC18B ZBTB20 UQCRH ERRFI1 RPS9 DCXR RGS3 VAMP3 PER1 ALDH1A1 ACSF2 RSAD1 NINJ2 HADHA CCNT2 MAP4K4 APOE PAK4 DNAH3 WASHC1 IFI27 GTF2IRD2B SLC22A6 GPX1 TPGS2 CELA3B GPD1 SDHA TBC1D10B PTP4A3 MUC5AC RPLP0 AGXT2 KRABD3 GJB1 SHOC1 RPL3 PHC3 NEDD8 HBB SEMA3B KCNK5 PDE4C RSU1 SRRM2 CCR7 NPIPB5 CD79B ZNF335 ELOF1 PNP PCOLCE2 KLF9 RAX2 AOC1 RPS3 MRPL12 OR2W3 SPAG5 LYZ AKR7A3 RPL13 GRHPR NPIPB3 GSTA5 CXCR5 RGR MEGF10 HPN SPRYD3 CDK5RAP3 LIG1 DPM2 KCTD17 MBTD1 TMEM259 BDH2 CAPN1 S100P PRELID1 UGT2B7 OSTC OR5K4 RAB24 HLA-DOA GUCD1 GMPR ROPN1B GCNT4 MAT2A SERF2 CTIF RPS2 RPL31 FLCN LTAP1 MLXIPL STYXL1 ANPEP ITPR2 NHERF4 SSBP3 SLC37A4 ALPK1 GPRASP3 FAXDC2 D2HGDH CCN1 CENPV RUNDC3A TNFRSF10C SLC26A6 EXOC3L2 PRR11 CNN1 FTSJ3 ORC6 RPS27A RPL10 FOXC1 UQCRC1 MRPL34 ECHDC2 DPEP1 EPB42 BBS5 FAM174C FARS2 AMBRA1 MAGEL2 MIOX GREB1 AZGP1 PINK1 IL6R CHDH HBZ RPRM MYO1C ZNF266 HLA-B TPI1 MYH11 SLC24A1 BORCS6 EEF1D NSUN5 AMY1C SNCA FCGR3B RPS15A SELENBP1 GDF1 SNRNP70 SRRD SLC12A3 RTEL1 HDAC6 INSYN1 TMSB4X DUSP6 RBM41 UBR4 RPS4Y1 C11orf96 NME2 RPL35A RPL39 PDZD7 COX6B1 GSDMA HLA-DRB4 RPL23 NDRG2 MACROD1 COMT SLC23A3 TLE5 GSTA3 ADI1 AMY1A RAD23A ATP5F1B LAIR2 PTGDS MIER2 ULK3 RPS18 VHL LGALS3 RPL9 PPP1R14A RAB3IL1 GLYATL1 METRN ILDR1 PPP4R4 HBG2 PODXL KIR2DL4 HSPB1 AFMID SUCLG1 SLC22A7 NOSIP SPG7 NR4A1 MAGED2 HLA-E UBE2H TPM3 SLC17A7 MUC6 CCT6A HOXA4 HAGH GRINA SLC25A5 E2F1 ST3GAL2 RBP1 ALDH1L1 HSPA1A BDNF H2BC12 MRM1 ARHGEF17 MME KHK RPS5 CHI3L1 PXN ITLN1 ATP1A3 GYPB HPS1 DSCAM SLC6A8 LRRFIP1 PRPF6 G3BP2 POLR1G UGT2B28 SEC63 SRSF5 CXCR1 WDR45 CD81 RHOT2 ARHGAP11A DGCR2 H4C3 GLYAT HNF4A PLAAT2 AQP3 IRF3 CASTOR1 SH3KBP1 ZKSCAN1 HLA-A ZDHHC11 ALAS2 COX4I1 FCGR3A SPIB DGKH MIMS2 PTMA IDH2 POLR2J3 ALB MYL4 DHRS2 UCP3 DLST RRS1 THBS2 VAC14 VPREB3 GNLY NCOA3 KLHL9 WDR89 SLC39A5 HLA-F FAM204A RPSA KLC3 RRBP1 ALDOA EEF2 SPHK2 PRIM2 FXYD2 ALDH4A1 CTSB VAMP5 C12orf57 SLC7A7 GLUL PPP1R10 ITGA7 URB1 GPX3 ACAA1 CARHSP1 SLC30A6 ADAM17 ACO2 HFE TMEM236 HTRA1 MLEC POU5F1 GSTA1 SLC34A1 THRA PLEK2 RACK1 SLC35E4 NTAN1 AHSP SLC25A37 MAX BCL2L1 RPS4Y2 PHB1 NOL10 MAP3K1 RAB11FIP3 RPL14 ST6GALNAC4 MRPL4 DENND6B MAP2K3 SEMA6B TMEM86B TGM2 EEF1G AP2S1 HBE1 LSP1 RTF1 MST1R NDUFB9 DEFA1B DYNC1H1 AKAP19 B3GALT4 KLF1 DPYSL5 RPL4 DHX9 CD79A NENF SACK1F HAO2 UBE2O RRP15 CKB CYP1A2 CD7 FTH1 CAMKV LYL1 HBD BIRC5 ATP5F1A DYNLRB1 IMP3 CIRBP REG1A TNRC6C HSP90AA1 HCAR3 TPCN1 R3HDM4 TRIM10 NOXO1 SERPINA5 HBQ1 DEFB1 ISOC2 FAM149B1 UBE2F ATP1A4 HOXD3 BABAM1 SYNJ2 RAP1GAP YY1 PER3 LRRC36 FZD7 MST1 MOSPD3 P4HB ACTG1 KCNJ10 FGFR3 KLC1 SPINK1 LHPP GPA33 PTH1R ACTA2 TLE1 YJU2 ELK4 PCK2 TFAM DNA2 FTCD FAM151A SLC25A6 RPL7A KNG1 ZER1 PPP1CA CXCR2 NDUFA3 PPIAL4A UGT2B11 PRDX5 KIF22 TAGLN HCFC1 STOML2 OSBP2 TTC38 SCRN2 SSR2 AAK1 NPIPB9 SPON1 CTSD CD37 PNISR SH2D5 KLLN HCN2 ZNF428 FIS1 PTK6 SLC35F6 INPP5F ZNF676 HIPK2 BDKRB1 SUMO2 ENO1 FCRLA HPCAL1 ARL6IP4 ARIH2 TNS4 G0S2 NPIPA1 BEX3 HBG1 KAT2A BCR FGF23 ACTG2 RPLP1 RASSF4 IMP4 RBM5 CISH SLC6A13 BCAM UGT2B10 PPIA DMTN CLEC3B C19orf12 ORAI1 NDRG1 B4GALT3 BSG MAF1 PTPRCAP ACTRT1 ADSS1 HBA1 STOM ANKK1 RARRES2 BPTF HMBS GSTA2 SURF1 PELP1 HSD11B2 MSRB1 KRT1 KIF3C RPL35 SLC4A1 CCR3 RPS28 PFKFB3 LGMN RPL37A GGT6 SMIM24 PRKG1 TRAK2 ZZEF1 E2F2 NME4 SLC6A9 ASS1 CD27 PLG CARM1 GAPDH SNRNP48 PRODH2 CMTM3 VPS13D TRAPPC5 IRX1 PITHD1 CDC34 PRR5 CFHR2 DDIT4 CYP27B1 CNTLN NQO2 EZR PILRB C1QBP DAG1 TSC22D1
Column: Table_2.XLSX-CVD_CKD_ALL_UD-CKD_DOWN_ALL
Caption: All genes rank order via Integrated Value of Influence (IVI) values  Click here for additional data file

Genes (321): MUC8 SRRD DCAF10 RNF125 H4C14 BMAL1 FABP4 MEOX2 RETREG1 SMOC2 ZBTB16 TMEM63B PTGDR SLX4IP CNTNAP3B SNX3 COQ5 RPS24 S1PR3 SERPINF1 MT-ND6 TUBB1 ACSL1 ANXA3 HMGN2 CREB5 PIGC RGCC COX7B ACADM EMC2 FPR1 MBOAT7 NPR3 KCNAB1 RGS5 ADGRG3 HLA-DQA2 FGFBP2 ANGPTL4 MAFB TXNIP DMTN LMO3 FABP5 MYL4 GOT1 TMEM182 ISCU ADGRF5 SELENBP1 JAZF1 ARL17A WDFY3 PDK4 SNRPN SLN RPL13 C5orf63 KRT1 PPID GPCPD1 FSTL3 PLPP3 LIN7A TNS1 TNFRSF10C FGF12 CLEC4D GPAM NID1 C10orf71 USP9Y ANKRD36B COX6B1 EPB41 SLC25A20 TP53INP2 LMOD2 AOC3 PDLIM3 NUDT7 MYOM2 CYP2J2 TNFSF10 NALF2 MKRN1 CAVIN2 RALB SLC8A1 SCN2B GLUL PPARGC1B TMCC3 CYP1B1 NPPB LDB3 SLC25A37 SPON1 OGN KDM5D CFAP61 BAG1 MLYCD LUM LRRC39 FRZB ENAM TSPAN7 DYSF LIPN MGST1 IL1R2 DGAT2 CDC27 SLC6A8 CNTNAP3 HSPH1 TPCN1 DYNLL1 BCL2L1 CASP5 ARHGEF12 ODC1 FAXDC2 YBX3 NPPA SOD2 ZNF83 FBXO7 CLC DEFA4 PTGS2 EDNRB MT1E ATP1A3 SPHKAP GABPB2 MFAP5 PLEK2 LOXL2 GASK1B SNCA AKAP19 C3AR1 THBS1 CDC42BPA CAV1 MMP9 MIMS2 ARL4A ST8SIA6 ELAPOR1 GRN TM4SF1 ZDHHC2 OSBP2 TLR2 ASB14 MEGF9 PCGF5 PRKAR2B DSC1 ANGPTL1 FPR2 HMGB2 PTN TCIM IRAK3 CA1 PECAM1 ADAP2 SOCS3 TNNT3 THY1 DDX3Y BLVRB TRAK2 ALAS2 XIRP1 THBS4 SFRP4 AQP7 IGF2BP2 MME MAPT FCGR2C NRG1 GYPC HLA-DQB1 MYL6 ANKRD36 SELENOP SORT1 VSIG4 TBX5 TSPAN5 ASGR2 BTNL9 NEB GSN MFAP3L STEAP4 RGS4 CD163 PPP1R3A CLEC6A TIMP3 TIMP4 GPR22 TMEM71 FCGR1A PLCE1 TXLNB OAZ2 ACTA2 DPT PITHD1 MMD H4C15 MERTK PLIN4 COL3A1 OR51E1 CCR1 ZNF844 DRAM1 TNFRSF12A F8 S100A12 STRADB ECH1 NAMPT FBLN5 C1QTNF9 MYO15B CCL3 KLRF1 RASSF4 BCL6 CPPED1 SPARCL1 GYPA PDZK1IP1 FECH GYPB PYGL GSPT1 FKBP8 PREX2 FCN3 ENPP7 CYP4F3 VNN2 MMP16 R3HDM4 MXRA5 MYBL1 SRGN FLT3 MPLKIP KLHL38 PGLYRP1 PPP1R12B NFE2L1 KCNJ2 SGK1 CHORDC1 SLC4A1 CEP19 XPO1 HRH2 GGTA1 CSDC2 FBXO40 F5 EIF1AY RBM47 ALDOC CKS2 STAT4 UTY NNT HLX CR1 ZNF160 SLC22A4 CPT1A CD14 PSD3 HLA-DPA1 SERPINA3 PPP1R3C POSTN ACADVL COL1A1 MYLK BST1 RSRP1 CXCR1 MYZAP PGAM2 RNF182 FHL5 TLR8 AQP9 SLC38A3 MMP25 SLC16A7 AP3M2 PRELP FBXO32 KRT23 NPRL3 IL13RA1 RPS4Y1 EGLN3 CHST9 TNNT1 RILP SLC11A1
Column: Table_2.XLSX-CVD_CKD_ALL_UD-UP_ALL_CVD; Table_1.XLSX-UP_CVD-UP_ALL
Caption: All genes rank order via Integrated Value of Influence (IVI) values  Click here for additional data file

Genes (408): HCAR3 GBP2 FOSL2 MAP2K3 SRSF11 PLA2G2A CEBPD SERPING1 MX2 S100A12 BMPR1B GBP3 SCRN1 GALNT17 ARGLU1 APOL1 TUBA4A TASOR2 PI3 AMER1 TLR4 KLRC1 PARP14 ETS2 TSPYL2 THBS1 IL6 TIMP1 CLIC2 L3MBTL4 TRIB1 MID1IP1 RBM3 KRT8 RGPD5 CALCRL ADH1A LEF1 CLIC1 SV2B ITGA5 CD274 F13A1 ANKRD2 TGFBR2 CIRBP TRAF5 NIPA2 TAP1 SLC1A4 IFI16 ENO1 SERPINB1 ZYX IFI44L USP12 DSC2 CHD2 MS4A1 TNC ANKRD13A FCGR3A NME1 DRAM1 HSPB1 EIF3F TMEM176A POF1B DTX3L NEB IFNG ZRANB2 HLA-DPB1 TLR3 PER3 XAF1 PRP4K IFIT3 METTL3 QRFPR PRMT2 EI24 DGKE OTUD1 ANXA3 HSPB7 CENPK ATR TRAPPC3 HNRNPH1 EEIG2 GFPT2 ATP1A1 SFPQ OGT SECTM1 CDH13 TRIM8 NPIPB3 TES NFKBIZ C3 CD163 GPRASP1 MAP1A RAB6A LRRC59 PTCH1 PAK1 A2M ZNF711 RRAD CILK1 CREBZF JCHAIN PLP2 ARL4A ZFX PEA15 ANXA5 RCN1 NBPF20 DRAP1 IFIT2 NRIP1 SP110 FNBP4 KLRC3 KBTBD12 KIAA0040 IDO1 TRIM73 IL33 ZMYM2 FSTL3 UBE2J1 AASS CYP1B1 SLCO5A1 E2F8 KLRF1 CD109 PRICKLE1 METTL17 TUBB CANX TTC14 MYH9 PPM1K RASGRP1 SOCS3 KCNIP2 ADGRG1 ILRUN ABAT TM4SF18 CXCL11 EIF4B SLCO2A1 KCNJ5 TUBB4B MSANTD2 SLFN5 TNFAIP6 APOL6 IRF1 CCL8 RPLP0 ZMYM6 MYOF RPL13 DLG1 ENPP4 C7 LDHA TRIM55 DEDD VAT1L STAT3 ART3 CCL2 MYH6 CCR1 XRCC4 XIRP1 APOL4 NKG7 ELOVL2 GBP4 NAMPT MTIF2 RPS2 DNAJA4 POPDC3 B4GALNT3 SERPINE1 GSTM3 SPP1 SERPINA3 ATAD2B ABHD5 RPS26 NFATC2IP S100A11 ZMAT1 CYB5A KIR2DL3 LAX1 RSAD2 MYBL1 PSMB9 MT2A LRRC10 ELL2 ACKR1 MYC TM2D1 LY96 VPS13B PNISR PARP9 CNN1 DCBLD2 SNRPB CCDC144A TMEFF2 RPS11 LUC7L3 RORA ALG13 PTP4A3 PEBP4 CSF1 HAUS1 TFRC FHL1 FCN3 ASB11 HLA-DMA RSRP1 YWHAQ CENATAC ABCG1 PLSCR1 TMT1B SEMA4B ODC1 ICAM1 CTNND2 TUBA1C CCNG1 ATM ZNF207 MSH2 CIART SELE KLHL41 C1R MTHFD2 MPDU1 S100A8 CADM2 UPF3B CXCL10 LNPK IFI30 ACTB PSMB6 NR1D2 CD14 FCER1G KIR2DL1 CD68 PCGF6 ZNF320 KLRC4 SAMD9L HNRNPA2B1 MSN SLC71A2 RDH10 SLPI TFPI BATF2 SLC38A2 B4GALT6 RBM26 ACKR4 FLNC RELN MDM4 PHACTR1 ABCB1 CRIM1 TGFBR3 PRF1 CKAP2 FCGR2A PTDSS1 FUBP1 GZMB GSTM4 TNFSF10 SSR3 SLCO1C1 PPWD1 LPCAT4 MSR1 APOBEC2 CLIC4 RAB29 PRKACB TMEM245 IRX3 RALGAPA1 FCRL3 TRDN CALU RPS17 FGF18 GZMH RARRES1 CD44 PTPN1 TBX5 MCEMP1 NUDT4B NLGN1 RIPK2 STRADB SLC41A1 ACTG1 FAM13B CAPRIN2 KY CYBB DEPP1 P2RX5 ELOVL7 TAP2 UGCG HMGN3 TUBB6 CA14 PLEKHA7 UBASH3A VAMP1 C12orf75 KLRD1 PLA1A LUC7L IFITM1 CACNA1C SLC38A1 ADM TARP BCL6 XIRP2 TRIM22 IFI6 SLC7A1 WARS1 FN1 PITPNM2 RBPMS2 CASQ1 IGSF6 IFT80 PDGFD BCL3 FADS3 NPHP3 CEP78 VCAM1 ATP1B3 CYSLTR2 PTPN4 DROSHA CRLS1 CEMIP2 HEY2 RBM4 MCTP1 FERMT3 ASB12 OXA1L LYN MTPN ERAP2 FGFBP2 SYTL2 OSMR SLC12A2 SLTM FADS1 CYSLTR1 GFPT1 NOG SLC33A1 LAPTM5 STAT1 LMCD1 HGF GSDMB KLRB1 OFD1 FHIP1A TNFRSF12A
Column: Table_2.XLSX-CVD_CKD_ALL_UD-DOWN_ALL_CVD; Table_1.XLSX-DOWN_CVD-DOWN_ALL
Caption: All genes rank order via Integrated Value of Influence (IVI) values  Click here for additional data file

Genes (19): RSRP1 HMGB2 BCL6 COX7B CASP5 GRN PDZK1IP1 KDM5D ZNF83 NPR3 TNFSF10 IRAK3 SOCS3 THY1 GABPB2 NPPB NFE2L1 GPCPD1 RPS24
Column: Table_2.XLSX-COMMON-19_common_elements_in_CVD_UP_and_CKD_UP; Table_2.XLSX-COMMON-Unnamed_10
Caption: All genes rank order via Integrated Value of Influence (IVI) values  Click here for additional data file

Genes (23): PNISR PTP4A3 NR1D2 CIRBP RPLP0 ANXA3 RPL13 HSPB1 ZRANB2 ENO1 PER3 C7 LYN ACTG1 CNN1 FCGR3A NPIPB3 RPS2 MYC HCAR3 BCL3 MAP2K3 ATP1A1
Column: Table_2.XLSX-COMMON-24_common_elements_in_CKD_DOWN_and_CVD_DOWN
Caption: All genes rank order via Integrated Value of Influence (IVI) values  Click here for additional data file

Genes (42): RPL13 ATP1A1 NPPB CASP5 GABPB2 CIRBP RPS24 HCAR3 PER3 THY1 ENO1 GPCPD1 LYN FCGR3A NPIPB3 HMGB2 PDZK1IP1 CNN1 SOCS3 BCL6 NFE2L1 GRN NPR3 MYC RPS2 NR1D2 TNFSF10 PNISR ANXA3 MAP2K3 ACTG1 BCL3 RSRP1 C7 ZNF83 COX7B ZRANB2 IRAK3 HSPB1 PTP4A3 KDM5D RPLP0
Column: Table_2.XLSX-COMMON-Unnamed_15
Caption: All genes rank order via Integrated Value of Influence (IVI) values  Click here for additional data file

Genes (53): PLCE1 PPP1R3A NUDT7 LDB3 FGF12 FBXO32 TMEM182 TXLNB PPP1R3C TBX5 MYOM2 DSC1 LMOD2 SPHKAP NFE2L1 EIF1AY TPCN1 ATP1A3 PRELP ECH1 ASB14 RETREG1 LRRC39 ISCU FRZB SLC16A7 MYL4 TSPAN7 RGS5 OGN GOT1 NNT SLN TNFSF10 ACTA2 NEB MPLKIP SELENOP FBXO40 ACADM HMGN2 TRAK2 ALDOC NPPA MYZAP NPR3 KLHL38 C10orf71 CFAP61 HLA-DQA2 FAXDC2 HLA-DPA1 PPP1R12B
Column: Table_1.XLSX-UP_CVD-GSE26887
Caption: repositories. The names of the repository/repositories and accession number(s) can be found in the article/**Supplementary Material**  In cardiovascular disease (CVD) and chronic kidney disease (CKD), total DEGs were gathered from 11 GSE series, as well as up and down common genes  Click here for additional data file

Genes (101): CHST9 UTY ANKRD36 ZBTB16 CHORDC1 STAT4 C1QTNF9 ZNF844 RGS4 AP3M2 DDX3Y AOC3 MMP16 FHL5 BMAL1 LUM GABPB2 SLC25A20 MXRA5 SLX4IP GPCPD1 MLYCD RNF125 MYO15B HSPH1 PPID PDK4 COQ5 H4C15 DPT TXNIP MT1E ANXA3 LOXL2 ZNF83 SLC38A3 COL1A1 HMGB2 XIRP1 MAPT RASSF4 GPAM TNNT3 SMOC2 CREB5 BTNL9 CYP2J2 ENAM LMO3 PDLIM3 TNNT1 EMC2 CKS2 TNFRSF12A FABP5 DYNLL1 THY1 CNTNAP3B H4C14 TIMP4 KDM5D ST8SIA6 ZNF160 C5orf63 SCN2B RGCC ANGPTL1 EGLN3 TCIM TP53INP2 USP9Y GPR22 PTN ANKRD36B ANGPTL4 RPS4Y1 KCNAB1 CNTNAP3 TSPAN7 MEOX2 TMEM71 COX7B NALF2 NPPB THBS4 SFRP4 FRZB OGN EIF1AY F5 RSRP1 FSTL3 PLIN4 COL3A1 CPT1A SPON1 XPO1 PSD3 OR51E1 ODC1 PREX2
Column: Table_1.XLSX-UP_CVD-GSE42955

Genes (32): SNRPN POSTN STEAP4 F8 TM4SF1 SERPINA3 MFAP5 TIMP3 COX6B1 GSN CSDC2 FBLN5 ACADVL RPL13 COX7B NID1 SOD2 FCN3 SPARCL1 AQP7 ADGRF5 SERPINF1 FABP4 TIMP4 SRGN PGAM2 GLUL CAV1 PECAM1 EDNRB MYL6 PLPP3
Column: Table_1.XLSX-UP_CVD-GSE67492

Genes (82): CPPED1 CEP19 DGAT2 DCAF10 ZDHHC2 SELENBP1 NPRL3 GYPB ARHGEF12 CXCR1 TMEM63B OAZ2 CA1 YBX3 TSPAN5 RNF182 SLC6A8 MMP25 MEGF9 PDZK1IP1 EPB41 IL13RA1 CYP4F3 PCGF5 IGF2BP2 MKRN1 MME SLC4A1 FPR2 MIMS2 BLVRB MMP9 AQP9 FBXO7 FECH ENPP7 AKAP19 GYPA TNFRSF10C ELAPOR1 CDC27 PTGS2 PLEK2 PGLYRP1 DMTN RILP BAG1 NAMPT SNCA STRADB GSPT1 KRT1 ALAS2 CLC SRRD VNN2 JAZF1 CDC42BPA PITHD1 R3HDM4 PIGC SNX3 SLC25A37 MBOAT7 OSBP2 MUC8 GYPC KRT23 ADGRG3 RALB TNS1 BCL2L1 IL1R2 CREB5 MYL4 FCGR2C FKBP8 DEFA4 KCNJ2 ARL4A SLC22A4 TMCC3
Column: Table_1.XLSX-UP_CVD-GSE71226

Genes (51): FPR1 NRG1 VSIG4 SGK1 LIN7A FLT3 GASK1B CLEC4D SORT1 WDFY3 HLA-DQB1 CREB5 CASP5 AQP9 HRH2 PYGL CR1 ASGR2 CYP1B1 MGST1 CLEC6A MERTK DRAM1 TLR2 SLC8A1 CCR1 MAFB C3AR1 TLR8 CCL3 ARL17A IRAK3 GRN CD14 FPR2 ACSL1 SLC11A1 SOCS3 BST1 S1PR3 DYSF S100A12 THBS1 ADAP2 RBM47 CD163 FCGR1A PPARGC1B LIPN BCL6 HLX
Column: Table_1.XLSX-UP_CVD-GSE141512

Genes (13): MYLK PRKAR2B CAVIN2 PTGDR GGTA1 TUBB1 MT-ND6 MMD FGFBP2 KLRF1 RPS24 MYBL1 MFAP3L
Column: Table_1.XLSX-UP_CVD-GSE48060

Genes (88): TUBB USP12 TRIB1 THBS1 ANKRD2 MAP2K3 ZNF320 RBPMS2 DNAJA4 CD44 XIRP2 LMCD1 RPS17 CALU TIMP1 PEA15 CNN1 TNC TFRC FSTL3 DRAP1 RPLP0 PTPN1 KRT8 TUBB6 MT2A TES SLC7A1 ANKRD13A SPP1 OSMR NAMPT ATP1A1 DLG1 HSPB1 ELL2 ACTG1 S100A11 TUBA1C XIRP1 ACTB FN1 CLIC4 MPDU1 NME1 ANXA5 ABHD5 PSMB6 TUBB4B CYP1B1 MSN TMT1B C3 CD68 ENO1 PLA2G2A P2RX5 SERPINE1 NUDT4B SERPINA3 LDHA TUBA4A HSPB7 MYH9 S100A8 FLNC CD163 RPS2 ZYX FADS3 PLP2 OTUD1 TNFRSF12A DCBLD2 FHL1 SSR3 IFI30 MYC CCL2 FOSL2 SLC38A2 ITGA5 XRCC4 MYH6 LRRC59 CLIC1 TRIM55 KCNIP2
Column: Table_1.XLSX-DOWN_CVD-GSE26887

Genes (202): B4GALT6 APOBEC2 NR1D2 PER3 CCR1 IFI44L ICAM1 TRDN SEMA4B FHIP1A CLIC2 RPL13 CD14 CIART SLC41A1 CACNA1C PAK1 CRLS1 POPDC3 RIPK2 TLR4 BATF2 NRIP1 ERAP2 TSPYL2 CRIM1 C1R TFPI RAB29 CASQ1 SLCO2A1 LYN FCGR3A MCTP1 PSMB9 DRAM1 PTDSS1 PTP4A3 IFIT3 CADM2 RASGRP1 STRADB ZNF711 TAP2 PLEKHA7 CIRBP C7 F13A1 ACKR4 SERPINB1 CEBPD CILK1 TGFBR2 IFI16 UGCG DEPP1 SV2B ETS2 CD109 IRX3 CEMIP2 STAT1 CALCRL APOL1 MAP1A FERMT3 ADH1A POF1B HEY2 TAP1 UBE2J1 PLSCR1 DTX3L RSAD2 IFI30 CDH13 SLC1A4 SP110 CCL8 VAT1L KY TMEM176A PARP14 ELOVL7 A2M CXCL11 SERPING1 MID1IP1 CYBB OSMR FAM13B CD68 IFIT2 HLA-DMA C3 RCN1 FGFBP2 GBP4 SLCO1C1 CYSLTR1 GALNT17 TNFAIP6 E2F8 IL33 BCL3 RARRES1 FCER1G KLHL41 ELOVL2 KBTBD12 L3MBTL4 IL6 SNRPB ARL4A MTHFD2 RRAD WARS1 TRAPPC3 PHACTR1 SECTM1 ABAT IRF1 LPCAT4 TLR3 CTNND2 EI24 PEBP4 CD274 ACKR1 KCNJ5 PLA1A HGF STAT3 NLGN1 BMPR1B AMER1 TRIM8 APOL6 ASB11 TRIM22 ATP1B3 CXCL10 GBP3 PCGF6 SLCO5A1 FGF18 TGFBR3 SERPINA3 JCHAIN SLC71A2 APOL4 FADS1 LRRC10 PPM1K CKAP2 CCNG1 TNFSF10 ZFX TBX5 B4GALNT3 LAPTM5 FCN3 ILRUN ABCG1 ASB12 HLA-DPB1 FCGR2A MSR1 GBP2 SAMD9L QRFPR DEDD BCL6 AASS RELN TM4SF18 CA14 NIPA2 VCAM1 CYB5A GSTM4 NFKBIZ TMEM245 RBM3 IDO1 GFPT2 CYSLTR2 PITPNM2 IFITM1 NEB ART3 CSF1 IGSF6 KIAA0040 PARP9 PRICKLE1 RDH10 SELE MX2 EEIG2 LNPK ABCB1
Column: Table_1.XLSX-DOWN_CVD-GSE42955

Genes (15): EIF4B DCBLD2 RAB6A RPS26 GFPT1 MTPN IFI6 CANX MYOF ODC1 SCRN1 YWHAQ EIF3F SLFN5 OXA1L
Column: Table_1.XLSX-DOWN_CVD-GSE67492

Genes (66): MDM4 CHD2 TASOR2 SRSF11 IFT80 OGT PRMT2 MTIF2 RALGAPA1 OFD1 TM2D1 ALG13 HAUS1 CAPRIN2 UBASH3A MSANTD2 SLTM RBM4 RSRP1 METTL3 LUC7L3 PRP4K VPS13B LEF1 VAMP1 UPF3B RBM26 NBPF20 NFATC2IP PPWD1 XAF1 RASGRP1 TRIM73 ZNF207 HNRNPA2B1 TRAF5 NPHP3 HNRNPH1 GPRASP1 ZMYM6 ATAD2B MS4A1 ARGLU1 SLC33A1 CENPK CENATAC ZMAT1 SFPQ NFKBIZ GSDMB SAMD9L FNBP4 FUBP1 PNISR ZRANB2 LUC7L CREBZF RGPD5 TTC14 NPIPB3 ZMYM2 HMGN3 ATR METTL17 ATM DROSHA
Column: Table_1.XLSX-DOWN_CVD-GSE71226

Genes (37): PRF1 PRKACB C12orf75 GZMH DGKE FGFBP2 KLRC1 KLRD1 TLR3 PTCH1 KIR2DL1 MYBL1 SLC12A2 MSH2 KLRF1 ENPP4 SYTL2 KLRC3 LAX1 GZMB KLRB1 GSTM3 NOG KIR2DL3 FCRL3 SLC38A1 ADGRG1 NKG7 TARP PTPN4 CCDC144A PDGFD KLRC4 RORA IFNG CEP78 TGFBR3
Column: Table_1.XLSX-DOWN_CVD-GSE141512

Genes (13): ANXA3 HCAR3 NAMPT LY96 SLPI PI3 S100A12 DSC2 MCEMP1 SOCS3 TMEFF2 RPS11 ADM
Column: Table_1.XLSX-DOWN_CVD-GSE48060

Genes (34): SNRPG POLR2K RPS3A RPS24 RPL35 CD52 UQCRB DBI PFDN5 RPL31 COX7B MAPK6 DUSP2 RPL9 RPS27L CXCL8 RPL26L1 RPL34 HUWE1 C18orf32 EGR1 CLEC2B JUN RPS7 EAF2 RPS17 HINT1 COX7C BCL2A1 ANXA1 ATP5MJ COXFA4 MT1H COX6C
Column: Table_1.XLSX-UP_CKD-GSE15072

Genes (114): RGS16 SLC2A3 FGF2 EZR PML EPHA5 TCL1A NPR3 EMID1 ITGB5 BUB1B LRP12 NPPB GATA3 H4C8 RARA RAB11FIP3 GLP1R ERO1A CA7 HBEGF BIN1 COL6A1 CDK1 SERPINB9 ABL2 CYP3A43 PRAMEF10 HTN1 IRF6 INAVA PLA2G6 GPA33 PAWR STMN4 ERN2 ZNF646 CACTIN PLIN2 CD177 ATP2B4 PVRIG ERCC4 CHD5 GRIN2A CCL19 AIM2 SOCS3 HES2 LMO4 RAB40AL DEPDC1 THY1 FAM20B LEP MPP2 DEDD ALDH3A2 RRBP1 CYP4A11 CNOT4 LRRC61 MKI67 PIGO KIR2DL5A H2BC21 PCDHGC3 PEG10 CEP70 CD40 ANKRD26 MYCL CD79A ADAM23 TLE6 SLC17A7 STEAP1B KALRN NR4A1 STK38 STAB2 CFAP70 SPOCK2 BTRC NCR1 PRKN EEIG1 ELL PRND GGA2 CEACAM3 NCR2 BARD1 FOLR1 HNRNPD CEACAM1 RNF17 ZFP36 ZNF286A APAF1 SLC17A3 LRTM1 FABP3 PTPRF JAK3 ADCY1 RNASE1 TREM1 CEBPE GAL3ST4 IRGQ TMEM59L MCM3AP CALU
Column: Table_1.XLSX-UP_CKD-GSE43484

Genes (300): SRSF6 TRABD CTSK HNRNPDL TRIM25 NXF1 PAXBP1 RGL2 ZNF266 TNFAIP2 MANBA DDX60L DENND4B TOP2B SUGP2 TAX1BP1 SRRM2 TAF1C EPM2AIP1 LRCH4 ABCA7 ATM DNAJC28 CCR6 TRIM22 PTAR1 IL18R1 POFUT2 CAPN3 SAMD9 SLC20A1 ACCS IFNGR1 GSDMB DOCK11 CCPG1 SPG7 TNK2 SCAF11 DDX5 PLCB2 GDPD3 STX16 CCDC14 PCLAF BTAF1 RBM25 INO80D MSH3 AMY2A LARP7 GGNBP2 RBM5 ERCC5 MYLIP SLC23A2 XYLT1 LUC7L WASHC1 AKAP17A GABPB2 RBM6 ENO2 LPAR2 AMT KAT2B MAPK8IP3 MKNK1 C9orf72 ZNF558 PLBD1 DPEP3 CCNL1 STK36 NPHP3 PGGHG SYNE2 NUDT16 CNTRL SRSF5 PAN2 BAZ2B PTPRE IFI44 PRPF3 UBXN4 ITGB1 EXOC1 NKTR SLC7A6 HSP90B1 SIPA1L2 PCM1 AKAP13 RPL7L1 GOLGA8B SAMD9L NPIPB5 NPEPL1 STAT2 CLK4 MBD6 TYK2 MEGF6 FNBP4 SLC12A9 ZNF700 CASP1 MCEMP1 TMEM181 STX2 KDM5D PLCH2 SMG1 FAM156B YTHDC1 IFI44L IFFO1 CREBZF UIMC1 TCAF1 LILRB2 NIPBL TPM2 GSAP SSH2 PIEZO1 CLK1 PHF20L1 PNISR PHF3 BAZ1A BTN3A2 COG3 C11orf21 ZDHHC17 FGR ABCA1 ZBED5 LPP BEX1 MS4A7 RBBP8 MS4A14 TTC3 MAN2C1 AHNAK REV1 ARG1 ZNF430 NABP1 PPWD1 ZNF337 MCOLN2 ANXA2 XAF1 SNX1 MACF1 NPIPB3 VAMP1 DPEP2 ARGLU1 TIA1 CCNT2 METTL3 DENND3 SETD2 SGSM2 ABHD3 FAM156A TAGLN CENATAC PARP9 SMC3 PCNX1 SLTM AMFR CCDC93 GJC1 ANAPC4 ZNF621 RNF146 ZNF83 WDR33 TAF15 N4BP2L2 ANXA1 NOL12 GPCPD1 HMGB2 JMJD7-PLA2G4B RAB24 DNAH1 PFKFB3 UPF3A ALPK1 NIN MICAL1 SLC44A4 JAK2 PURB CASP5 PPM1F ARMCX3 TACSTD2 DMTF1 CLEC12A DIDO1 STXBP3 BCLAF1 ITGAX RESF1 ECHDC2 SPDYE8 CREB1 LTN1 PDCD7 ZRANB2 HSP90AA1 MKLN1 D2HGDH OGA OGT TTC14 CSAD PPIG DYNC1LI2 SLC16A12 NBPF9 SNX16 STK38 ZFC3H1 TLR5 CELF2 TRMT13 VPS9D1 THOC1 CDK5RAP3 PRRC2C ACAD11 DMXL2 NBPF11 HMBOX1 GIMAP7 RERE ZNF589 AGTPBP1 MTIF2 SF3B1 DDX3X CEP192 UPF2 SNRNP70 TNFRSF10B JMJD1C COL9A2 RSRP1 ALG13 CEP135 TUG1 PPFIA1 UPF3B TPR CLDND2 PHIP TFRC NOP58 SLC26A6 ATG16L2 FAM111A AGAP6 RELCH SLC37A3 TUBGCP6 TTC13 PNPT1 NBEAL2 HNRNPH1 IRAK3 UVSSA IL18 ZC3HAV1 BCL6 LUC7L3 RB1CC1 MLKL TCIRG1 CDK6 DICER1 RAB11FIP2 CPT1B SPEN PATL2 IL18RAP ATP6V1C1 ZNF106 PNN SSB ANKRD12 HNRNPA2B1
Column: Table_1.XLSX-UP_CKD-GSE62792

Genes (94): KRTAP1-3 CD59 SLC27A1 JPT1 RAD23B PAM KRTAP5-8 CRYAB YBX1 MANF WFDC2 KLF16 SPON2 ZMPSTE24 TMEM106C XBP1 ZFP36L2 S100A13 RPS13 RTRAF GDF15 CITED4 NNMT HNRNPA3 MKNK2 EMP1 JUND MARCKS PPDPF HOMER3 ZNF713 SPNS2 TUBA1C GRN ANXA4 METAP2 AGAP3 R3HDM2 S100A2 CASP4 TMA7 SPP1 LTB ZFP36L1 SOX4 KRTAP4-1 CDKAL1 HYPK HSP90B1 TMEM9B FOXC2 SYNGR2 ATP2C1 MYL12A KTN1 VAT1 TMX1 POLR2J2 TRIB1 VPS35 NFE2L1 BTF3 PLSCR1 SNX10 MORF4L1 NDUFAF3 YWHAQ SHISA5 CALR VSIG10L IL27 RPLP2 TRAM1 TRIM6 PTMA ZFPM1 MMP7 KCNJ16 MCAT YWHAB PRSS36 GBP6 PIGR S100A10 CLDN3 COL4A2 TMEM127 TNFSF10 VIM DPYSL2 PSMD7 CMTM6 LAMP1 EIF3C
Column: Table_1.XLSX-UP_CKD-GSE66494

Genes (28): MME SLC25A37 FKBP8 HBD SLC4A1 ADIPOR1 GYPB SELENBP1 CXCR2 DEFA1B HBQ1 HBG2 HBG1 CHI3L1 TNFRSF10C R3HDM4 ALAS2 CXCR1 KCNJ2 FCGR3B EPB42 SNCA HBB CLC DMTN PDZK1IP1 CCR3 SLC6A8
Column: Table_1.XLSX-DOWN_CKD-GSE15072

Genes (125): ARIH2 MBTD1 MPHOSPH9 GPRASP3 ZNF335 MLEC VAC14 SLC30A6 CNTLN PHC3 BORCS6 VPS13D DGCR2 MAP3K1 CTIF SURF1 PTP4A3 MRM1 STYXL1 SLC35F6 YJU2 HSP90AA1 MSRB2 MACROD1 OPA3 ZZEF1 PPP1R7 SLC17A7 HPCAL1 LIG1 TGM2 BCAM MRPL34 LRRC36 PPP1R10 RBP1 FTSJ3 FAM174C LAIR2 NENF CYP27B1 IMP4 IMP3 ITPR2 PELP1 TRMO B3GALT4 GTF2A1 SPON1 RGR MST1R GREB1 PKNOX1 SLC24A1 GCNT4 SYNJ2 CCT6A FARS2 HNF4A RSU1 RPRM SPHK2 ST3GAL2 HLA-DOA PER3 THRA VAMP5 FAM149B1 MRPL12 SMPD2 POLR1G AAK1 DAG1 KLHL9 DHX9 FOXC1 FAXDC2 THBS2 TNS4 APOE METRN ZER1 UBE2L6 ADAM17 HCFC1 KCTD17 PPP4R4 FAM204A MUC5AC LRRFIP1 BPTF UCP3 PRKG1 DGKH HOXA4 VAMP3 HCN2 CAMKV KIR2DL4 G3BP2 COMT TRAK2 RRP15 NCOA3 KIF3C PAK4 MIER2 E2F2 KIF22 EZR BIRC5 IL6R ELK4 RRBP1 ALDH1A1 AMBRA1 MRPL4 DUSP6 CMA1 TFAM URB1 DHRS9 SEC63 RRS1 NEDD8
Column: Table_1.XLSX-DOWN_CKD-GSE43484

Genes (219): FGF23 RPL9 CTSD PLEK2 MEGF10 ITLN1 NOSIP LHPP C1QBP ALDOA KCNJ10 CARM1 ACP1 PITHD1 RPL37A TESC UBL7 HBZ YY1 PTK6 CFHR2 ZNF428 KLF1 BOLA2 TPGS2 HOXD3 FZD7 VPREB3 BABAM1 DPM2 TP53BP2 CARD14 HMGA1 TMEM236 WDR89 FIS1 SERF2 KRABD3 TGM2 SHOC1 MIMS2 UBB OSTC SELENOK CD79A UQCRH BCL2L1 RPL35A SMIM24 AMY1A AHSP PTPRCAP CARHSP1 RPL13 MAX H2BC12 HAGH TNRC6C CENPV RPS15A MAP2K3 TSC22D1 GPA33 FLCN CD27 CDC34 SSBP3 SLC6A9 SACK1F RPL39 PIK3R2 RBM41 TBC1D10B CXXC5 INPP5F C19orf12 GMPPB RTF1 RUNDC3A CAPN1 TMEM86B RTEL1 IFI27 KLLN BSG PPP1R14A RPS27A SENP7 HIPK2 MYC AP2S1 PKNOX1 RAD23A RPL31 ACTG1 B4GALT3 GTF2IRD2B KRT1 WDR45 PMEPA1 MAGEL2 MAP7D1 ARHGAP11A TPM3 GSDMA SPRYD3 H4C3 AFMID MOSPD3 POLR2J3 HLA-DRB4 CMTM3 PRIM2 IRF3 CD7 NME2 LYL1 MYL4 SLC4A1 TLE5 IRX1 LSP1 PTGDS SNRNP48 FCRLA EPB42 AMY1C DSCAM NDUFA3 GPX1 HCAR3 GNLY PTMA GMPR SRRD BDKRB1 VTI1B GYPE GUCD1 RAP1GAP GDF1 UBE2H DPYSL5 NME4 RPS5 CD37 COX6B1 OSBP2 MAF1 DENND6B MAP4K4 E2F1 CCNT2 UBE2O HPS1 SEMA6B E2F2 BLVRB CXCR5 DYNLRB1 TRIM10 NOXO1 ZNF266 ACTRT1 CD79B RPLP1 ALAS2 HMBS ST6GALNAC4 ZNF676 HBE1 HLA-A BDNF CASTOR1 ROPN1B SH2D5 NTAN1 AKAP19 BEX3 LYZ SSR2 SELENBP1 SPIB FCRL2 FCGR3A NOL10 OR2W3 TRAPPC5 SUMO2 PRR5 RPL14 ELOF1 FAXDC2 CCR7 RAB3IL1 HSPB1 NDUFB9 NINJ2 VCF1 SOX12 RBM38 STOM PPID STOML2 RPS28 RPL23 GLUL RPS18 LGALS3 OR5K4 RPLP0 DNA2 GRINA LGMN UBE2F MUC6 BCR MED25 C12orf57
Column: Table_1.XLSX-DOWN_CKD-GSE62792

Genes (248): MAT2A HBD NPIPA1 COX4I1 ALPK1 SCRN2 EEF1G PPIA HSD11B2 DNAH3 RPL3 ATP1A4 RPS9 ERRFI1 PRODH2 ADSS1 SLC7A7 NPIPB3 SEMA3B BDH2 ITGA7 ARL6IP4 CKB SLC12A3 HTRA1 PSAP FXYD2 RHOT2 BBS5 MYO1C ZKSCAN1 UGT2B7 ACTA2 AZGP1 MLXIPL UQCRC1 LTAP1 KCNK5 RPL35 ECHDC2 MAGED2 ALDH1L1 RPL9 DHRS4 GAPDH MYH11 FTH1 PILRB CTSB NPIPB5 SPAG5 S100P PHB1 HBB ATP1A3 SLC23A3 PLG DHRS2 DYNC1H1 RPL7A RPL4 ACO2 CYP1A2 RPS4Y2 SNRNP70 PPP1CA IDH2 CISH INSYN1 CDK5RAP3 ZDHHC11 SLC34A1 DPEP1 CNN1 SRSF5 ZBTB20 REG1A DEFB1 PLAAT2 UGT2B11 SPINK1 CFD HAO2 PRELID1 AHCY SH3KBP1 SPG7 GSTA5 HADHA PDZD7 POU5F1 ALDH4A1 ATP1A1 FUT6 EEF1D MSRB1 RAX2 PRPF6 HAGH RGS3 NDRG1 P4HB NPIPB9 GJB1 D2HGDH NSUN5 ADIRF CIRBP PRDX5 KHK TPI1 SELENBP1 RPSA SERPINA5 TLE1 RPL13 ANPEP GPD1 PTGDS HBA1 TMEM259 ACTG2 HDAC6 RPS4Y1 SLC26A6 GLYAT NQO2 PXN HLA-B FGFR3 GRHPR ADI1 AOC1 RPS3 NR4A1 PNISR TMSB4X GLYATL1 ANKK1 HBA2 DDIT4 PTH1R PODXL KLC3 CCN1 HLA-A ILDR1 SLC35E4 PDE4C TTC38 RPS5 SRRM2 CLEC3B GSTT1 G0S2 FTCD HPN RACK1 HSPA1A AGXT2 RBM5 ENO1 HLA-F CHDH C11orf96 DCXR HFE MST1 DLST AKR7A3 RPS2 RAB11FIP3 ARHGEF17 KLF9 SLC39A5 ACADVL ALB RSAD1 TPCN1 SLC6A13 KNG1 PNP SLC25A5 CELA3B PPIAL4A GSTA2 EXOC3L2 PDZK1IP1 RASSF4 SLC22A7 UBR4 AMY1C ACAA1 TPM2 MIOX GPX3 FAM151A PFKFB3 CLIC5 GOLGA8S UBOX5 ULK3 THNSL2 HLA-E RAB24 ORC6 OGDHL GGT6 SLC22A6 TAGLN ACSF2 ASS1 CLEC18B PCOLCE2 RARRES2 WASHC1 UPB1 ATP5F1B NHERF4 VHL UGT2B28 PER1 CD81 DCN ALDOB SDHA NDRG2 PRR11 PCK2 SUCLG1 EEF2 GSTA1 HLA-C SLC25A6 ORAI1 RPL37A RPL10 ISOC2 SLC37A4 PINK1 GSTA3 KLC1 UGT2B10 RPLP0 ITLN1 AQP3 ATP5F1A KAT2A
Column: Table_1.XLSX-DOWN_CKD-GSE66494

Paper: PMC8767007
